Source: Rummagene, which extracts columns of genes from supplementary tables. Genes are given as human symbols even where the study used another organism, and not in the table's order.

Genes (1369): A2M, AAMP, AAR2, ABT1, ACAD9, ACCS, ACOT7, ACOX2, ACP3, ACP5, ACP6, ACSS2, ACTA2, ACTG1, ACTL6A, ADA, ADAM20, ADAMTS10, ADAMTS13, ADAMTS7, ADAR, ADCY4, ADGRE1, ADHFE1, ADM2, ADNP2, ADPRM, AEN, AFG3L2, AGAP5, AGO4, AGPAT5, AHNAK, AHNAK2, AHRR, AHSA1, AIMP2, AK2, AK9, AKAP1, AKIRIN1, AKR1B1, ALDH18A1, ALDH1L2, ALG14, ALG3, ALG5, ALYREF, AMY2B, ANAPC11, ANAPC15, ANKRD22, ANKRD35, ANKRD54, ANPEP, ANXA1, ANXA2, ANXA6, APMAP, APOBEC3G, APOBEC3H, APPL2, ARC, ARFGEF2, ARHGAP25, ARHGDIA, ARHGEF3, ARHGEF39, ARHGEF40, ARID5B, ARPC4, ARRB2, ARRDC5, ASF1B, ASIC4, ASNS, ASS1, ATAD3A, ATG16L2, ATOSA, ATP10B, ATP1A1, ATP1B3, ATP2A2, ATP5MC1, ATP5MC3, ATP5MF, ATP6V0B, ATRIP, AUNIP, AURKA, AURKAIP1, AURKB, AVPR1B, B4GALT5, BAALC, BAG5, BANF1, BAX, BBC3, BBS2, BBS9, BCAP31, BCAS3, BCL2A1, BCL2L12, BCL6, BCO2, BEND3, BHLHE40, BIRC5, BLTP1, BMAL2, BMF, BMPR2, BMS1, BMX, BOLA3, BRAP, BRCA1, BRD10, BRMS1, BTG2, BUB1, BUB1B, C12orf76, C13orf46, C14orf93, C17orf58, C1QBP, C1QTNF4, C1QTNF6, C1RL, C1orf216, C2orf92, C9orf43, CABP7, CACNA1F, CALR, CAMTA1, CAP1, CAPN3, CAPN5, CARF, CBX6, CCDC12, CCDC124, CCDC137, CCDC146, CCDC159, CCDC167, CCDC188, CCDC191, CCDC30, CCDC51, CCDC61, CCDC80, CCNA2, CCNB1, CCNB2, CCNF, CCNG1, CCNG2, CCT5, CCT6A, CCT6B, CCT7, CD200, CD300A, CD320, CD33, CD52, CD72, CD81, CD83, CDC20, CDC25A, CDC26, CDCA3, CDCA4, CDCA5, CDCA8, CDHR1, CDK15, CDK2, CDK2AP2, CDKN3, CEACAM1, CENPA, CENPB, CENPL, CENPS, CENPV, CENPW, CENPX, CEP41, CFAP70, CFL1, CGREF1, CHAC1, CHAC2, CHAF1A, CHAF1B, CHAMP1, CHCHD1, CHCHD2, CHI3L2, CHMP7, CIAPIN1, CIITA, CISD2, CIT, CKAP5, CKS1B, CKS2, CLC, CLK1, CLPB, CLPTM1, CLPTM1L, CLSPN, CLTB, CLU, CLUH, CNOT1, CNOT9, CNR2, COA3, COA4, COL24A1, COL4A3, COL9A2, COLGALT1, COMMD8, COPS6, COPS7A, COPZ1, COQ2, COX5B, COXFA4L2, CREBRF, CRELD2, CRHBP, CSPG4, CSTF2, CTNNB1, CTPS1, CTSK, CTXND1, CUBN, CUTC, CYFIP2, CYP1B1, CYP2J2, CYP2S1, CYSRT1, CYTH4, DAPP1, DARS2, DAZAP1, DAZAP2, DCAF1, DCP1B, DCTPP1, DDB1, DDB2, DDI2, DDIAS, DDIT4, DDX19A, DDX20, DDX28, DDX39A, DDX49, DDX52, DEGS1, DENND1C, DENND2D, DENND3, DENND6B, DEPDC1B, DEPP1, DERL1, DESI1, DHRS9, DHX30, DHX57, DHX8, DHX9, DIAPH3, DIMT1, DIP2A, DMTN, DNAAF2, DNAAF5, DNAH1, DNAH10, DNAI4, DNAJA1, DNAJB1, DNAJB2, DNAJC11, DNAJC9, DNHD1, DNMT3B, DOLK, DPAGT1, DPEP2, DPH2, DPP3, DPYSL3, DRAM1, DRG1, DSN1, DTL, DTWD2, DTX4, DTYMK, DUS2, DUS3L, DUSP6, DUT, DYM, DYRK3, DYTN, E2F4, E2F7, EBNA1BP2, EDA2R, EEF1AKMT4, EEF1D, EEF2KMT, EEPD1, EFCAB5, EFHC1, EFHD2, EFTUD2, EHD4, EID3, EIF1AD, EIF3B, EIF4G1, EIF4G2, EIF5A, EIF6, ELAC2, ELAVL1, ELOA, ELOC, ELOVL1, ELP5, EMC1, EMC7, EMCN, EMD, EMP1, ENO1, ENPP2, ERCC2, ERCC6, ERI3, ERN1, ETFA, ETV4, ETV5, EXOC4, EXOSC3, EXOSC5, EXOSC6, EYA3, EYS, EZH1, F3, F8, FAAP24, FAF2, FAIM, FAM161B, FAM241A, FAM32A, FAM3C, FAM81B, FANCD2, FANCI, FARP2, FARSA, FARSB, FASTKD4, FASTKD5, FBL, FBXL16, FBXO21, FBXO32, FBXO44, FCER1G, FDXR, FEN1, FH, FHIT, FIGNL1, FIGNL2, FKBP11, FKBP4, FLAD1, FLVCR2, FMOD, FOXM1, FPR1, FPR2, FRMD4A, FSIP2, FTSJ1, FTSJ3, FUCA1, G6PC3, GAA, GABPB1, GADD45A, GADD45B, GADD45GIP1, GALE, GALK1, GALT, GANAB, GAR1, GART, GAS2L3, GATC, GBP2, GCNA, GDE1, GDF15, GEMIN5, GGH, GGTA1, GIMAP1, GIMAP2, GIPR, GLA, GLIPR1L1, GLRX5, GLYATL1, GNL2, GNPDA1, GNRH2, GOLGA8B, GOLM1, GOT2, GPAM, GPI, GPNMB, GPR162, GPR35, GPRC5C, GPS1, GPSM2, GPX7, GRIP1, GRWD1, GSDMB, GSK3A, GSPT1, GSR, GSTM2, GSTO1, GTF2IRD2B, GTF3A, GTF3C2, GTF3C4, GTSE1, GVQW3, GXYLT2, H1-5, H2AC11, H2AC12, H2AC13, H2AC14, H2AC16, H2AC18, H2AC20, H2AC21, H2AC4, H2AX, H2BC17, H2BC5, H2BC9, H3C1, H3C12, H3C7, H3C8, H4C1, H4C12, H4C3, H4C4, H4C8, H4C9, HACD3, HASPIN, HAUS1, HBP1, HCCS, HCK, HCST, HDGF, HERPUD1, HEXA, HHAT, HIRIP3, HLX, HM13, HMGB3, HMGN2, HMOX1, HNRNPA2B1, HNRNPAB, HNRNPLL, HNRNPM, HOMER3, HOPX, HOXA3, HPDL, HSF4, HSP90AA1, HSP90B1, HSPA2, HSPA4L, HSPA5, HSPBP1, HSPE1, HYOU1, IARS2, IER5L, IFIH1, IFIT1, IFITM2, IFRD2, IFT57, IGBP1, IL11RA, IL15, IL18, IL2RG, IL9R, ILF2, IMPG2, INCENP, ING4, INHBE, INKA2, INTS12, INTS14, INTS9, IPO9, IQCN, IRF9, ISG20L2, ISOC1, ITGA3, ITGAL, ITGB8, ITPRIPL1, JADE1, JADE3, JHY, JPT1, JPT2, KCND1, KCNMB4, KCNT2, KDELR2, KGD4, KIF11, KIF15, KIF18B, KIF1A, KIF20A, KIF22, KIF24, KIF2C, KIF4A, KIT, KIZ, KLF7, KLHDC3, KLHDC7B, KLHL15, KLHL24, KNSTRN, KPNA2, KPNA6, KRT10, KSR1, LAGE3, LAP3, LAPTM4B, LARS2, LAS1L, LBX2, LCN2, LCP1, LDAF1, LDAH, LETM1, LETMD1, LGALS1, LIG3, LIMK1, LMAN1, LMAN2, LMAN2L, LMNB2, LMOD3, LOXHD1, LOXL1, LPP, LRMDA, LRRC3, LRRC37A3, LRRC4, LRRC59, LRRC75A, LSM12, LSM4, LY9, M6PR, MALRD1, MAMDC4, MAML2, MAN2A1, MANBA, MANF, MAP1A, MAP1LC3B2, MAP2K5, MAP2K6, MAP3K12, MAP6D1, MAPKAP1, MARS2, MATK, MC1R, MCCC2, MCF2L2, MCM10, MCM2, MCM3, MCM4, MCM5, MCM6, MCM7, MCUR1, MDM2, MDN1, ME2, MECR, MED13L, MEGF6, METTL2A, MEX3A, MFAP1, MFAP4, MFSD2A, MGAT5B, MGST2, MIEF1, MIEN1, MIMS2, MIPEP, MKI67, MLEC, MMP2, MMP25, MNMIP1, MOCOS, MOGS, MPDU1, MPZL2, MREG, MRM3, MRPL11, MRPL13, MRPL17, MRPL18, MRPL24, MRPL4, MRPL40, MRPL41, MRPL44, MRPL57, MRPS11, MRPS12, MRPS16, MRPS2, MRPS26, MRPS28, MS4A4E, MSANTD1, MSH6, MSN, MST1, MTCH1, MTFMT, MTFP1, MTFR2, MTMR4, MTOR, MTRFR, MUC1, MUC5B, MVP, MXRA7, MYADM, MYBBP1A, MYBL2, MYC, MYCBP, MYDGF, MYH7B, MYO15A, MYO1B, MYOM1, MZB1, NAA38, NAF1, NAGA, NARS2, NAT10, NATD1, NAXE, NCAPD3, NCAPH, NCLN, NCOA3, NCR3LG1, NDC1, NDRG4, NDUFA8, NDUFAB1, NDUFAF5, NDUFB10, NDUFB2, NDUFB7, NDUFS5, NECTIN1, NEIL2, NEIL3, NEK2, NEK3, NEK4, NEK5, NELFCD, NETO2, NEU3, NFATC4, NFKB1, NFKBIB, NHP2, NHSL2, NIPA2, NIPAL2, NIPSNAP3B, NKAIN1, NLGN3, NLN, NLRP1, NMB, NME1, NME4, NME8, NOA1, NOC2L, NOCT, NOG, NOL6, NOL9, NOLC1, NOMO2, NOP16, NOP56, NOP58, NOTCH3, NOXRED1, NPC2, NPM3, NR2C2AP, NRBF2, NRIP3, NSD2, NTMT1, NUDC, NUDT15, NUP107, NUP155, NUP214, NUP62, NUP85, NUP93, NUP98, NUTF2, NXT1, NYNRIN, OAS3, OBSCN, ODC1, OFD1, OGT, OR2AK2, OR2L13, OR2L2, ORMDL2, OSTC, OTUD1, OTULINL, OVGP1, P2RX7, PA2G4, PABIR3, PAFAH2, PAK6, PALMD, PAN2, PANX2, PARD6B, PARP1, PARP15, PATL2, PAXIP1, PBDC1, PCLO, PCNX2, PCSK1, PCSK5, PDCD11, PDCL3, PDIA4, PDIA6, PDK4, PEA15, PEBP1, PEG3, PELI2, PEMT, PER2, PES1, PEX26, PFAS, PFN1, PGAM1, PGAM5, PGGHG, PGK1, PGPEP1, PGRMC1, PHB1, PHC1, PHF19, PHF21A, PHLDA3, PHYKPL, PIGU, PIH1D1, PIK3C2B, PIM2, PIMREG, PITPNA, PJVK, PKM, PKP4, PLA2G4A, PLA2G7, PLA2R1, PLAAT4, PLAUR, PLCH1, PLD6, PLEKHJ1, PLK1, PLP2, PLPP1, PLPPR2, PLXNA1, PLXNB2, PLXNB3, PM20D2, PMM2, PMPCA, PNO1, PNP, PNPLA7, PODXL, POGLUT2, POGLUT3, POLA2, POLDIP2, POLE3, POLH, POLI, POLR1A, POLR1G, POLR2F, POLR2I, POLR2J, POLR3E, POLR3H, POP1, POP4, POP7, PPIB, PPIF, PPIH, PPIL1, PPME1, PPP1R14B, PPP4C, PPRC1, PRDX1, PRDX4, PRDX6, PREB, PRELID1, PRKD2, PRKDC, PRKN, PRMT1, PRMT5, PROC, PRPF4, PRR11, PRSS27, PRSS3, PRTFDC1, PSAT1, PSMB2, PSMB6, PSMC1, PSMC3, PSMC4, PSMD1, PSMD11, PSMD2, PSMD3, PSMD6, PSMD8, PSME3, PTGDR2, PTGER4, PTPN7, PTPRF, PTPRM, PTTG1, PURG, PVR, PYURF, PZP, QTRT2, RAB26, RAB37, RAB5C, RAB5IF, RAB8A, RABEPK, RACGAP1, RAD54L, RALBP1, RANBP1, RANGAP1, RAP1GAP2, RAPGEF3, RAPH1, RARB, RARG, RASA3, RBKS, RBM5, RBP4, RBP5, RBX1, RCC1, RCC1L, RCC2, RFC2, RFC5, RFLNB, RFWD3, RGS12, RGS3, RGS6, RHEB, RHOB, RIGI, RIMBP3, RIN2, RIOX1, RIPK3, RNF144A, RNF145, RNF157, RNF26, RNF34, RNF4, RNF8, ROPN1L, RPA2, RPIA, RPL17, RPL39L, RPN1, RPP25, RPRD1B, RPS27L, RPS6KA2, RPUSD2, RRM2, RRP1, RRP8, RSAD2, RSRP1, RTKN, RTP4, RUVBL1, RUVBL2, S1PR1, SAE1, SAMD9L, SAP130, SAPCD2, SART3, SAT2, SAXO4, SCAMP5, SCART1, SCFD2, SCHIP1, SCLY, SCML4, SCN9A, SCRG1, SDF2L1, SDF4, SEC11C, SEC13, SEC31B, SEC61A1, SEC61G, SELENOK, SELENOS, SELENOW, SELL, SEMA3C, SEMA4A, SEPTIN11, SEPTIN5, SERPINE3, SERPINF1, SERPINI1, SESN1, SESN2, SEZ6, SF3A3, SF3B2, SF3B3, SF3B5, SFPQ, SFRP4, SFXN2, SGIP1, SGK1, SGTA, SH3TC1, SH3TC2, SHC1, SHCBP1, SHF, SHMT1, SHQ1, SIAE, SIGLEC14, SIGLEC15, SIGMAR1, SIVA1, SKIC8, SKP2, SLBP, SLC15A2, SLC15A3, SLC16A5, SLC25A19, SLC25A25, SLC25A33, SLC26A1, SLC27A2, SLC27A4, SLC29A1, SLC35A2, SLC35B1, SLC35B2, SLC35D2, SLC38A4, SLC38A5, SLC39A10, SLC4A8, SLC5A6, SLC67A1, SLC6A16, SLC6A9, SLC71A2, SLC9B1, SLIRP, SMARCA4, SMARCC1, SMARCD3, SMIM14, SMIM3, SMOX, SMPD4, SMTNL1, SMYD5, SNAI3, SNRNP25, SNRNP40, SNRPB, SNRPC, SNRPD2, SNU13, SNX12, SNX29, SNX33, SOCS1, SOCS3, SORL1, SPAG5, SPATA6, SPATA7, SPC24, SPEF2, SPEG, SPIN4, SPINK2, SPMIP4, SPRY4, SPTLC3, SRGN, SRM, SRPRA, SRPRB, SRRM1, SRRT, SRSF8, SSBP1, SSBP2, SSR2, SSR3, ST3GAL5, STAT2, STC2, STIL, STIP1, STOML2, STT3A, STT3B, STYK1, SULF2, SULT1C4, SURF4, SURF6, SUSD3, SVIP, SYNE1, SYNE3, SYNRG, SYTL1, SYTL2, SZRD1, TAF5, TARS2, TAS2R4, TBC1D2, TBL2, TBX19, TBX6, TCOF1, TCP11L2, TCTN3, TDP1, TEX10, TEX15, TFRC, TG, THAP10, THBS3, TIAM1, TIE1, TIMELESS, TIMM10, TIMM13, TIMM50, TIPARP, TIPIN, TM6SF1, TMBIM6, TMCC2, TMED10, TMED2, TMED3, TMED9, TMEM106C, TMEM109, TMEM11, TMEM147, TMEM177, TMEM214, TMEM230, TMEM248, TMEM258, TMEM273, TMEM70, TMOD2, TMT1A, TNFRSF10B, TNFRSF10D, TNFRSF8, TNFSF9, TOE1, TOGARAM2, TOMM34, TOMM40L, TOMM5, TP53I3, TP53INP1, TPD52L2, TPI1, TPM3, TPM4, TPP1, TPX2, TRAF3, TRAF5, TRAM1, TRANK1, TRAP1, TRAPPC2L, TRAPPC4, TRIB3, TRIM14, TRIM22, TRIM25, TRIM46, TRIM5, TRIM66, TRIM71, TRIP13, TRIT1, TRMT61A, TRPM6, TSC22D3, TSLIG3A, TSR1, TTF2, TTI1, TTLL3, TTYH2, TUBA1B, TUBA1C, TUBA4A, TUBB4B, TUBB6, TUBG1, TUFM, TULP2, TUSC2, TXK, TXLNB, TXN, TXNDC17, TXNRD1, TYMS, U2AF2, UBAP2L, UBE2C, UBE2L3, UBE2M, UBE2N, UBE2S, UBE2T, UBE3C, UBIAD1, UBL4A, UBL5, UBQLN4, UBTF, UHRF1, UMODL1, UNC5CL, UNG, UQCC4, UQCR11, UQCRC1, UQCRFS1, UQCRQ, URB1, URB2, USP39, USP42, USP5, UTP11, UTRN, VAC14, VAMP5, VCAN, VCP, VIM, VKORC1, VPS25, VPS8, VTA1, VTI1B, VWA5A, VWCE, WBP1, WDFY2, WDPCP, WDR19, WDR5, WDR74, WFDC1, WT1, WWC3, XAF1, XBP1, XKR3, XPC, XPO5, XRCC6, YBX3, YIF1A, YPEL1, YPEL5, YRDC, YTHDC1, ZBTB2, ZC3H6, ZC3HAV1, ZCCHC17, ZDHHC16, ZDHHC3, ZFP90, ZFYVE28, ZMAT1, ZMAT3, ZMYND12, ZNF277, ZNF345, ZNF367, ZNF385C, ZNF446, ZNF467, ZNF471, ZNF496, ZNF571, ZNF585B, ZNF606, ZNF785, ZNF79, ZNF830, ZNF836, ZNF846, ZNRF3, ZSCAN30, ZWINT
Column: 41467_2024_44771_MOESM8_ESM.xlsx-WORKSHEET_1-Unnamed_0

Genes (1823): A2M, AAMP, AAR2, ABCA1, ABCA13, ABCB7, ABCF2, ABHD12B, ABLIM1, ACAA1, ACACB, ACAD8, ACAD9, ACCS, ACOT7, ACOX2, ACP3, ACP5, ACSBG1, ACSF2, ACSS2, ACTA2, ACTG1, ACTL6A, ADA, ADAM20, ADAMTS10, ADAMTS13, ADAMTS7, ADAR, ADCY4, ADD2, ADGRB2, ADGRE1, ADGRE2, ADHFE1, ADM2, ADNP2, ADORA3, ADPRM, AEN, AFG3L2, AGO4, AGPAT4, AHNAK, AHRR, AHSA1, AIMP2, AK2, AK9, AKAP1, AKIRIN1, AKNA, AKR1B1, AKT1, ALDH18A1, ALDH1B1, ALDH1L2, ALDOA, ALG1, ALG14, ALG3, ALG5, ALPK1, ALYREF, AMY2B, ANAPC1, ANAPC11, ANAPC15, ANKAR, ANKRD10, ANKRD22, ANKRD35, ANKRD54, ANKRD6, ANKZF1, ANP32E, ANPEP, ANXA1, ANXA6, APBB3, APOBEC3G, APOBEC3H, APPL2, AQR, ARC, ARCN1, ARF1, ARHGAP11B, ARHGAP19, ARHGAP25, ARHGDIA, ARHGEF3, ARHGEF39, ARHGEF40, ARID5B, ARL15, ARPC4, ARR3, ARRB2, ARRDC5, ASF1B, ASIC4, ASNS, ASPDH, ASS1, ASTL, ASTN2, ATAD3A, ATF3, ATG16L2, ATOSA, ATP10B, ATP1A1, ATP1B3, ATP23, ATP2A2, ATP5MC1, ATP5MC3, ATP5MF, ATP6V0B, ATPAF1, ATRIP, ATXN1, ATXN7, AUH, AUNIP, AUP1, AURKA, AURKAIP1, AURKB, AZIN2, B3GNT8, B4GALT5, BAALC, BACE1, BAG5, BANF1, BAX, BAZ2B, BBC3, BBS2, BBS9, BCAP31, BCAR3, BCAS3, BCL2A1, BCL2L11, BCL2L12, BCL6, BCLAF3, BCO2, BEND3, BHLHE40, BIRC5, BLCAP, BLTP1, BLTP2, BMF, BMPR2, BMS1, BOLA3, BOP1, BRCA1, BRD10, BRMS1, BTBD3, BTG2, BUB1, BUB1B, BYSL, BZW2, C10orf105, C11orf21, C11orf71, C12orf76, C14orf93, C16orf86, C19orf18, C1QBP, C1QTNF4, C1QTNF6, C1RL, C1orf216, C20orf203, C2orf66, C2orf92, C5AR1, C5orf63, C9orf43, CABP7, CACFD1, CACNA1F, CACNA2D4, CACNB2, CALCOCO1, CALR, CAMK1D, CAMK2G, CAMLG, CAMTA1, CAP1, CAPN3, CAPN5, CARD9, CARF, CARS2, CASP4, CBLB, CBX6, CC2D2B, CCAR2, CCDC12, CCDC124, CCDC137, CCDC146, CCDC154, CCDC159, CCDC167, CCDC191, CCDC28A, CCDC30, CCDC51, CCDC61, CCNA2, CCNB1, CCNB2, CCNDBP1, CCNF, CCNG1, CCNG2, CCNI, CCNL2, CCT2, CCT3, CCT6A, CCT6B, CCT7, CD200, CD244, CD300A, CD300LB, CD320, CD52, CD6, CD72, CD81, CD83, CDC123, CDC20, CDC25A, CDC26, CDC45, CDC6, CDCA3, CDCA4, CDCA5, CDCA8, CDHR1, CDK15, CDK18, CDK2, CDK2AP2, CDKN1A, CDKN3, CEACAM1, CEL, CELF6, CENPA, CENPB, CENPF, CENPL, CENPW, CENPX, CEP170, CEP41, CEP55, CFAP251, CFAP298, CFAP57, CFL1, CFLAR, CGREF1, CHAC1, CHAC2, CHADL, CHAF1A, CHAF1B, CHAMP1, CHCHD1, CHCHD2, CHD2, CHMP7, CHN2, CIAPIN1, CIITA, CIT, CKAP5, CKS1B, CKS2, CLCN6, CLDN14, CLEC2D, CLEC3B, CLK1, CLK4, CLN6, CLPB, CLPTM1, CLPTM1L, CLSPN, CLSTN3, CLU, CLUH, CMBL, CMPK2, CMSS1, CNOT1, CNOT9, CNPY2, CNR2, COA3, COA4, COG4, COL24A1, COL4A3, COL9A2, COLGALT1, COMMD8, COPB2, COPG1, COPS6, COPS7A, COPS8, COPZ1, COQ2, COQ9, COX10, COX19, COX5B, COXFA4L2, CPQ, CREB3L4, CREBRF, CRELD2, CRHBP, CRLS1, CRY1, CRYL1, CSAD, CSE1L, CSPG4, CSTF2, CTH, CTIF, CTNS, CTPS1, CTSK, CTXND1, CUBN, CUTC, CYB5D1, CYBA, CYFIP2, CYGB, CYLD, CYP1B1, CYP2S1, CYSRT1, CYTH2, CYTH4, DAPP1, DARS2, DAZAP1, DAZAP2, DCAF1, DCP1B, DCTPP1, DDB1, DDB2, DDIAS, DDIT4, DDX1, DDX19A, DDX20, DDX23, DDX28, DDX39A, DDX49, DDX59, DDX6, DDX60, DEGS1, DENND1C, DENND2D, DENND3, DENND6B, DEPDC1B, DEPP1, DESI1, DHRS9, DHX15, DHX30, DHX57, DHX58, DHX9, DIAPH3, DIP2A, DISC1, DISP1, DLGAP1, DMTN, DNAAF2, DNAAF5, DNAAF9, DNAH1, DNAH10, DNAI4, DNAJA1, DNAJB1, DNAJB2, DNAJC11, DNAJC4, DNAJC9, DNHD1, DNMT1, DNMT3B, DOCK8, DOLK, DOP1A, DPAGT1, DPEP2, DPH2, DPH5, DPP3, DPY19L2, DPYD, DPYSL3, DRAM1, DRAM2, DRG1, DSN1, DTL, DTWD2, DTX4, DTYMK, DUS3L, DUSP3, DUSP6, DUT, DYM, DYRK3, DYTN, E2F4, E2F7, EBNA1BP2, ECE2, ECHS1, EDA2R, EEF1D, EEF2KMT, EEPD1, EFCAB5, EFHC1, EFHD2, EFTUD2, EHD4, EIF1, EIF2B5, EIF2S1, EIF3B, EIF4A3, EIF4E2, EIF4G1, EIF4G2, EIF5A, EIF6, ELAC2, ELAVL1, ELOA, ELOC, ELOF1, ELP5, EMC1, EMC4, EMC7, EMD, EMID1, EMP1, ENGASE, ENO1, ENPP2, EPB41L4A, EPM2AIP1, ERCC6, ERI3, ERMP1, ERN1, ESRP2, ETF1, ETFA, ETFB, ETS2, ETV4, ETV5, EWSR1, EXOC4, EXOSC3, EXOSC5, EXOSC7, EYA3, EZH1, F3, F8, FAF2, FAM161B, FAM219B, FAM227B, FAM241A, FAM32A, FAM81B, FANCD2, FANCI, FARSA, FARSB, FASTKD4, FASTKD5, FBL, FBLN2, FBXL16, FBXL17, FBXO10, FBXO21, FBXO24, FBXO32, FBXO44, FCER1G, FCHSD2, FCN1, FDXR, FEM1A, FEN1, FGD3, FH, FHIT, FIGNL1, FIGNL2, FKBP11, FKBP2, FKBP4, FLAD1, FLVCR2, FOXM1, FOXN3, FPR1, FPR2, FRG1, FRMD4A, FSIP2, FTSJ1, FTSJ3, FUCA1, G6PC3, GAA, GAB2, GABARAP, GADD45A, GADD45GIP1, GALE, GANAB, GANC, GAR1, GART, GAS2L3, GBP2, GCNA, GDE1, GDF15, GDPD3, GDPD4, GEMIN5, GGH, GGT5, GIMAP1, GIMAP2, GIT2, GJD3, GLA, GLIPR1L1, GLRX5, GLYATL1, GM2A, GMPPA, GMPPB, GMPR2, GNAI2, GNAO1, GNG5, GNL2, GNPTAB, GNRH2, GNRHR, GOLGA8B, GOLM1, GOT2, GPAM, GPCPD1, GPI, GPNMB, GPR132, GPR15, GPR162, GPR35, GPRC5C, GPS1, GPS2, GPSM2, GPX7, GRIP1, GRK4, GRWD1, GSDMB, GSK3A, GSPT1, GSR, GSTM2, GTF2IRD2B, GTF3A, GTF3C2, GTF3C4, GTPBP6, GTSE1, H1-5, H2AC11, H2AC12, H2AC13, H2AC14, H2AC16, H2AC17, H2AC4, H2AX, H2AZ1, H2BC11, H2BC12, H2BC17, H2BC5, H2BC9, H3-3B, H3C1, H3C12, H3C14, H3C4, H3C7, H3C8, H4C1, H4C11, H4C3, H4C4, H4C8, H4C9, HACD3, HAUS1, HAUS7, HAVCR2, HBP1, HCCS, HCK, HCST, HDGF, HDLBP, HEMK1, HERC3, HEXA, HEXIM2, HHAT, HIGD1C, HIRIP3, HLX, HM13, HMGB2, HMGB3, HMGN2, HMOX1, HNRNPA2B1, HNRNPAB, HNRNPF, HNRNPK, HNRNPL, HNRNPM, HOMER3, HOPX, HOXA3, HOXA4, HPDL, HSF4, HSP90AA1, HSP90B1, HSPA14, HSPA2, HSPA4L, HSPA5, HSPBP1, HUS1B, HYOU1, IARS2, ICA1, ICMT, IDH2, IDNK, IDUA, IER5L, IFIH1, IFIT1, IFIT3, IFITM2, IFRD2, IFT57, IGBP1, IGSF6, IL11RA, IL16, IL18, ILF2, IMP3, IMP4, IMPDH1, IMPG2, INCENP, ING4, INHBE, INKA2, INPP4A, INTS14, INTS6L, INTS9, IPO4, IPO9, IQCH, IQCN, IRAG2, IRAK4, IRF2BP2, ISG20L2, ISOC1, ITGA3, ITGA9, ITGAL, ITGAX, ITGB8, ITPR2, ITPRIPL1, JADE1, JHY, JPT1, JPT2, JTB, KCND1, KCNE3, KCNH1, KCNMB4, KCNT2, KCTD21, KDELR2, KDM1A, KDM4C, KHSRP, KIAA0825, KIF11, KIF15, KIF18B, KIF1A, KIF20A, KIF22, KIF24, KIF2C, KIF4A, KIFBP, KIT, KIZ, KLF11, KLF6, KLF7, KLHDC3, KLHL15, KLHL24, KLHL36, KLHL6, KNSTRN, KPNA2, KPNA6, KRABD2, KRABD4, KRT10, KRTCAP2, KSR1, LAGE3, LAMB2, LAMP1, LAMTOR2, LAPTM4B, LARS2, LAS1L, LCP1, LDAF1, LDLRAD4, LETM1, LETMD1, LGALS1, LGALS3, LIF, LIG3, LIMK1, LMAN1, LMAN2, LMNB2, LOXHD1, LOXL1, LPAR2, LPIN1, LPP, LPXN, LRMDA, LRP3, LRRC25, LRRC28, LRRC37A3, LRRC4, LRRC59, LRRN2, LRTOMT, LSM12, LSM14A, LSM4, LTO1, LUC7L3, LY9, LYAR, M6PR, MAIP1, MALRD1, MAMDC4, MAML2, MANBA, MANF, MAP1A, MAP2K5, MAP2K6, MAP3K12, MAP3K21, MAP3K8, MAP4K2, MAPK8IP3, MAPKAP1, MARS2, MBD5, MCCC2, MCF2L2, MCM10, MCM2, MCM3, MCM4, MCM5, MCM6, MCM7, MCTP2, MDM2, MDM4, MDN1, ME2, MEAK7, MECR, MED13L, MEGF6, METTL16, METTL26, METTL2A, MEX3A, MFAP1, MFAP4, MFSD2A, MGAT2, MGAT3, MGAT5B, MGST2, MICOS10, MIEF1, MIEN1, MIMS2, MIPEP, MIS18A, MKI67, MLEC, MMP2, MMP25, MNMIP1, MOGS, MPDU1, MPO, MPZL2, MRM3, MROH7, MRPL10, MRPL11, MRPL13, MRPL17, MRPL18, MRPL24, MRPL37, MRPL4, MRPL40, MRPL41, MRPL44, MRPL57, MRPS11, MRPS12, MRPS16, MRPS18C, MRPS2, MRPS25, MRPS26, MRPS28, MRRF, MRTO4, MS4A4E, MSH6, MSN, MST1, MTA2, MTCH1, MTFMT, MTFP1, MTMR4, MTOR, MUC1, MVP, MXRA7, MYADM, MYBBP1A, MYBL2, MYC, MYCBPAP, MYDGF, MYH7B, MYO18B, MYO1G, MYO5A, MYOM1, MZB1, N4BP2L1, NAA38, NAGA, NAPRT, NARS2, NAT10, NATD1, NAXE, NBAS, NBPF9, NCAPD3, NCAPH, NCLN, NCOA1, NCOA2, NCOA3, NCR3LG1, NDC1, NDRG1, NDUFA8, NDUFAB1, NDUFAF5, NDUFB10, NDUFB2, NDUFB7, NDUFS5, NECTIN1, NEDD8, NEIL2, NEK2, NEK3, NEK4, NEK5, NELFCD, NEU3, NEURL1B, NFATC4, NFE2, NFKB1, NFKBIB, NHP2, NHSL2, NICN1, NIPAL2, NIPSNAP3B, NISCH, NIT2, NKAIN2, NLN, NLRP1, NMB, NME1, NME4, NME8, NOA1, NOB1, NOC2L, NOCT, NOG, NOL12, NOL6, NOL9, NOLC1, NOM1, NOMO1, NOMO2, NOMO3, NOP16, NOP56, NOTCH3, NPAS1, NPC2, NPIPA7, NPIPB4, NPIPB5, NPM3, NPR2, NR2C2AP, NR3C1, NRDC, NRF1, NSD2, NTMT1, NUDC, NUDCD2, NUDCD3, NUDT1, NUDT15, NUDT7, NUP107, NUP153, NUP155, NUP205, NUP62, NUP85, NUP93, NUP98, NUSAP1, NUTF2, NXT1, NYNRIN, OAS1, OAS3, OBSCN, ODC1, OFD1, OGT, OR2AK2, OR2L13, OR2L2, OR52B6, OR52H1, ORC6, ORMDL2, OSTC, OTUD1, OVGP1, P2RX6, P2RX7, PA2G4, PABIR3, PABPC1L, PAFAH2, PAGR1, PAIP2B, PAK6, PAN2, PAN3, PANX2, PAPLN, PARD6B, PARP1, PARP10, PARP15, PARP6, PATL2, PAXIP1, PBDC1, PBLD, PBXIP1, PCBP1, PCDHGC4, PCED1A, PCK2, PCLO, PCNX2, PCSK1, PCSK5, PDAP1, PDCD11, PDCD5, PDCL3, PDHA1, PDIA3, PDIA4, PDIA6, PDK4, PEA15, PEBP1, PEG3, PELI2, PELP1, PEMT, PER2, PES1, PEX26, PFAS, PFKFB4, PFN1, PGAM1, PGAM5, PGBD2, PGGHG, PGK1, PGPEP1, PGRMC1, PGS1, PHB1, PHC1, PHF19, PHF21A, PHLDA3, PHLPP1, PHYKPL, PIGU, PIH1D1, PIK3C2B, PIK3IP1, PIM2, PIMREG, PIRT, PITPNC1, PJVK, PKM, PKP4, PLA2G7, PLA2R1, PLAAT4, PLAU, PLCB2, PLCH1, PLD6, PLEKHB2, PLEKHJ1, PLEKHM3, PLK1, PLP1, PLP2, PLPP1, PLPPR2, PLXNA1, PLXNB2, PLXNB3, PM20D2, PMPCA, PNO1, PNP, PNPLA7, PODXL, POGLUT3, POLA1, POLD3, POLDIP2, POLE2, POLE3, POLG2, POLH, POLI, POLM, POLR1A, POLR1C, POLR1G, POLR2D, POLR2I, POLR2J, POLR3E, POLR3H, POP1, POP4, POP7, PPIF, PPIH, PPIL1, PPME1, PPP1R12B, PPP1R14B, PPP1R8, PPP4C, PPRC1, PRC1, PRDX1, PRDX4, PRDX6, PREB, PRELID1, PREX1, PRICKLE4, PRKCB, PRKD2, PRKDC, PRKN, PRMT1, PRMT5, PROC, PRORP, PROX2, PRPF4, PRR11, PRSS12, PRSS3, PRSS37, PRTFDC1, PSAT1, PSD2, PSENEN, PSMA6, PSMB2, PSMB6, PSMC1, PSMC2, PSMC3, PSMC4, PSMC5, PSMD1, PSMD11, PSMD13, PSMD2, PSMD3, PSMD6, PSMD7, PSMD8, PSME1, PSME2, PSME3, PTGDR2, PTGER4, PTPN7, PTPRF, PTPRM, PTTG1, PURG, PUS1, PVR, PYROXD2, PZP, QRICH2, QTRT2, RAB26, RAB37, RAB5C, RAB5IF, RAB8A, RABEPK, RACGAP1, RAD54L, RALBP1, RALGAPA2, RALY, RANBP1, RANGAP1, RAP1GAP2, RAPGEF3, RARB, RARG, RASA3, RASAL1, RBKS, RBM12, RBM14, RBM33, RBM5, RBP4, RBP5, RBX1, RCC1, RCC1L, RCC2, RCSD1, REPS2, REXO5, RFC2, RFC5, RFLNB, RFWD3, RFX3, RFX7, RGS12, RGS3, RGS6, RHOB, RHOBTB2, RIGI, RIMBP3, RIN2, RIOX1, RIPK3, RMDN1, RNASE6, RNASEH1, RNASEH2A, RNF125, RNF144A, RNF157, RNF26, RNF34, RNF4, RNPC3, RNPS1, ROMO1, RPA2, RPA3, RPIA, RPL31, RPL39L, RPL7L1, RPN1, RPP25, RPP38, RPRD1B, RPS14, RPS19, RPS19BP1, RPS27L, RPS3A, RPS6KA2, RPS6KC1, RPUSD2, RRM2, RRP1, RRP12, RRP8, RSAD2, RSRP1, RTKN, RTL6, RTP4, RUMY2, RUVBL1, RUVBL2, S100Z, S1PR1, SAE1, SAFB, SAMD9L, SAP130, SAP25, SAPCD2, SAR1A, SART3, SAT2, SAXO4, SCAMP5, SCARB1, SCD, SCFD2, SCLY, SCML4, SCN11A, SCN9A, SCO1, SCRG1, SDF2L1, SDF4, SEC11C, SEC13, SEC16B, SEC31B, SEC61A1, SEC61A2, SEC61B, SEC61G, SEL1L3, SELENOK, SELENOS, SELENOW, SELL, SEM1, SEMA3C, SEMA4A, SENP7, SEPTIN11, SERPINB1, SERPINF1, SERPINI1, SESN1, SESN2, SETDB1, SEZ6, SF3A3, SF3B2, SF3B3, SF3B4, SF3B5, SFPQ, SFRP4, SFT2D2, SFXN2, SGIP1, SGK1, SGK2, SGTA, SH3TC1, SH3TC2, SHC1, SHCBP1, SHF, SHMT1, SHQ1, SIAE, SIGIRR, SIGLEC14, SIGLEC15, SIGLEC6, SIGMAR1, SIVA1, SKIC8, SKP2, SLBP, SLC15A2, SLC16A13, SLC16A5, SLC20A1, SLC25A13, SLC25A19, SLC26A1, SLC27A2, SLC27A4, SLC29A1, SLC30A1, SLC35A2, SLC35A4, SLC35B1, SLC35B2, SLC35D2, SLC37A4, SLC38A4, SLC38A5, SLC39A1, SLC39A10, SLC4A8, SLC5A6, SLC67A1, SLC6A16, SLC6A9, SLC71A2, SLC9B1, SLFN11, SLFN5, SLIRP, SLX4IP, SMARCA4, SMARCC1, SMARCD3, SMIM14, SMIM3, SMOX, SMPD4, SMTNL1, SMYD5, SNAI3, SNF8, SNRNP25, SNRNP40, SNRPB, SNRPC, SNRPD2, SNU13, SNX21, SNX29, SNX33, SOCS1, SOCS3, SORL1, SOS1, SOS2, SPAG5, SPATA6, SPATA7, SPC24, SPEF2, SPEG, SPIN3, SPIN4, SPINK2, SPINK4, SPMIP4, SPRY4, SPRYD3, SPTLC3, SRGAP3, SRGN, SRM, SRPRA, SRPRB, SRRD, SRRM1, SRRT, SRSF7, SSBP1, SSBP2, SSR3, STAT2, STC2, STEAP4, STIL, STIMATE, STING1, STIP1, STK38, STN1, STOML2, STT3A, STT3B, STYK1, SULF2, SULT1C4, SUMO3, SUPT16H, SURF4, SURF6, SUSD3, SVIP, SWT1, SYF2, SYNC, SYNE1, SYNE3, SYNPO2L, SYT9, SYTL1, SYTL2, SZRD1, TAF5, TALDO1, TARS2, TAS2R4, TBC1D19, TBC1D2, TBL2, TBX19, TBX6, TCOF1, TCP11L2, TCTN3, TDP1, TEC, TEP1, TESMIN, TEX10, TEX15, TFDP1, TFDP2, TFRC, TG, THAP10, THBS3, THG1L, THRAP3, TIAM1, TIE1, TIMCC, TIMELESS, TIMM10, TIMM13, TIMM23, TIMM50, TIMM8B, TIMMDC1, TIPARP, TIPIN, TM6SF1, TM7SF2, TM9SF1, TMBIM6, TMCC2, TMCO4, TMED10, TMED2, TMED3, TMED9, TMEM106C, TMEM109, TMEM11, TMEM116, TMEM147, TMEM176A, TMEM177, TMEM214, TMEM220, TMEM230, TMEM232, TMEM248, TMEM258, TMEM273, TMEM70, TMIGD3, TMOD2, TMT1A, TNFRSF10B, TNFRSF10C, TNFRSF10D, TNFRSF4, TNFRSF8, TNFSF12, TNFSF4, TNFSF9, TOE1, TOGARAM2, TOMM34, TOMM40L, TOMM6, TP53I3, TP53INP1, TPGS2, TPI1, TPM3, TPM4, TPP1, TPX2, TRAF5, TRAM1, TRANK1, TRAP1, TRAPPC2L, TRAPPC4, TRIB3, TRIM16, TRIM22, TRIM25, TRIM4, TRIM46, TRIM5, TRIM66, TRIP13, TRIT1, TRMT61A, TRO, TRPM6, TRUB2, TSC1, TSC22D3, TSLIG3A, TSR1, TSTD3P, TTBK2, TTC39B, TTF2, TTI1, TTN, TTYH2, TUBA1B, TUBA1C, TUBA4A, TUBB4B, TUBB6, TUBG1, TUFM, TULP2, TUSC2, TVP23C, TXK, TXLNB, TXN, TXNDC12, TXNDC17, TXNL4A, TXNRD1, TYROBP, U2AF2, UBA7, UBAP2L, UBB, UBE2C, UBE2L3, UBE2M, UBE2N, UBE2S, UBE2T, UBE3C, UBFD1, UBIAD1, UBL4A, UBL5, UBQLN4, UBTF, UBXN1, UFD1, UHRF1, UMODL1, UNC5CL, UNG, UQCC2, UQCC4, UQCR11, UQCRC1, UQCRQ, URB1, URB2, USP17L7, USP30, USP35, USP39, USP5, UTP11, UTP18, UTRN, VAMP5, VCAN, VCP, VIM, VLDLR, VPS13B, VPS13C, VPS13D, VPS25, VPS26C, VPS33B, VPS8, VSIR, VTA1, VTI1B, VWA5A, VWA8, VWCE, WARS1, WBP1, WBP11, WDFY2, WDPCP, WDR19, WDR3, WDR5, WDR74, WDR91, WFDC1, WIPI1, WNT2B, WSB1, WT1, WWC3, XAF1, XBP1, XKR3, XKR5, XPC, XPO5, XRCC1, XRCC2, XRCC6, YBX1, YBX3, YKT6, YPEL1, YPEL5, YRDC, ZBTB2, ZC3H6, ZC3HAV1, ZCCHC17, ZDHHC16, ZDHHC3, ZDHHC5, ZFC3H1, ZFP2, ZFP28, ZFP90, ZFYVE28, ZKSCAN2, ZKSCAN3, ZKSCAN4, ZMAT1, ZMAT3, ZMYND12, ZNF117, ZNF211, ZNF226, ZNF277, ZNF32, ZNF33B, ZNF345, ZNF367, ZNF385C, ZNF397, ZNF418, ZNF439, ZNF445, ZNF446, ZNF467, ZNF471, ZNF496, ZNF514, ZNF558, ZNF571, ZNF577, ZNF585A, ZNF585B, ZNF594, ZNF606, ZNF641, ZNF667, ZNF674, ZNF780B, ZNF79, ZNF830, ZNF836, ZNF846, ZNF862, ZNRF3, ZP3, ZPR1, ZSCAN2, ZSCAN29, ZSCAN30, ZSCAN9, ZWINT
Column: 41467_2024_44771_MOESM8_ESM.xlsx-WORKSHEET_2-Unnamed_0

Paper: PMC10800356 (part 3 of 4)
